Gene lists read by software from the paper's tables and supplementary files (Rummagene). Names were converted to human gene symbols, whatever the organism studied; row order is not kept.

Genes (1361): A2M, ABCC4, ACKR1, ACKR3, ACO1, ACTA1, ACTG1, ACVR1B, ACVR1C, ACVR2A, ACVR2B, ACVRL1, ADA2, ADAR, ADCYAP1R1, ADIPOQ, ADIPOR1, ADIPOR2, ADM, ADM2, ADRB1, ADRB2, ADRM1, AEN, AGER, AGRP, AGT, AGTR1, AGTR2, AHNAK, AIMP1, AKT1, AKT2, AKT3, ALB, AMBN, AMELX, AMH, AMHR2, ANGPT1, ANGPT4, ANGPTL1, ANGPTL2, ANGPTL3, ANGPTL4, ANGPTL5, ANGPTL6, ANGPTL7, ANOS1, ANXA6, AP3B1, APLN, APLNR, APOBEC3A, APOBEC3C, APOBEC3F, APOBEC3G, APOBEC3H, APOD, APOH, APOM, AQP9, AR, ARAF, AREG, ARG2, ARRB1, ARTN, AVP, AVPR1A, AVPR1B, AVPR2, AZGP1, AZU1, B2M, BACH2, BCL10, BCL3, BDNF, BECN1, BID, BIRC5, BLNK, BMP1, BMP10, BMP15, BMP2, BMP3, BMP4, BMP5, BMP6, BMP7, BMP8A, BMP8B, BMPR1A, BMPR1B, BMPR2, BPHL, BPI, BPIFA1, BPIFA2, BPIFA3, BPIFB1, BPIFB2, BPIFB3, BPIFB4, BPIFB6, BPIFC, BRAF, BRD8, BST2, BTC, BTK, C3, C3AR1, C5, C5AR1, C5AR2, C8G, CACYBP, CALCA, CALCB, CALCR, CALCRL, CALR, CAMP, CANX, CARD11, CASP3, CAT, CBL, CBLB, CBLC, CCK, CCL1, CCL11, CCL13, CCL14, CCL15, CCL16, CCL17, CCL18, CCL19, CCL2, CCL20, CCL21, CCL22, CCL23, CCL24, CCL25, CCL26, CCL27, CCL28, CCL3, CCL3L1, CCL3L3, CCL4, CCL4L1, CCL4L2, CCL5, CCL7, CCL8, CCN1, CCN2, CCR1, CCR10, CCR3, CCR4, CCR5, CCR6, CCR7, CCR8, CCR9, CCRL2, CD14, CD19, CD1A, CD1B, CD1C, CD1D, CD1E, CD209, CD22, CD244, CD247, CD28, CD320, CD3D, CD3E, CD3G, CD4, CD40, CD40LG, CD48, CD70, CD72, CD74, CD79A, CD79B, CD81, CD86, CD8A, CD8B, CDC42, CDH1, CDK4, CDNF, CELA1, CER1, CETP, CGA, CGB1, CGB2, CGB5, CGB7, CGB8, CHGA, CHGB, CHIT1, CHP2, CHUK, CIITA, CKLF, CLCF1, CLDN4, CLEC11A, CLEC4M, CMA1, CMKLR1, CMTM1, CMTM2, CMTM3, CMTM4, CMTM5, CMTM6, CMTM7, CMTM8, CNTF, CNTFR, COLEC10, COLEC12, CORT, CR2, CRABP1, CRABP2, CREB1, CRH, CRHR1, CRHR2, CRIM1, CRIPTO, CRIPTO3, CRLF1, CRLF2, CRLF3, CRP, CSF1, CSF1R, CSF2, CSF2RA, CSF2RB, CSF3, CSF3R, CSH1, CSH2, CSHL1, CSK, CSPG5, CSRP1, CST4, CTF1, CTLA4, CTSB, CTSE, CTSG, CTSL, CTSS, CX3CL1, CX3CR1, CXCL1, CXCL10, CXCL11, CXCL12, CXCL13, CXCL14, CXCL16, CXCL17, CXCL2, CXCL3, CXCL5, CXCL6, CXCL8, CXCL9, CXCR2, CXCR3, CXCR4, CXCR5, CXCR6, CYBB, CYLD, CYSLTR1, CYSLTR2, DAXX, DCD, DCK, DDX17, DEFA1, DEFA3, DEFA4, DEFA5, DEFA6, DEFB1, DEFB103A, DEFB103B, DEFB104A, DEFB104B, DEFB105A, DEFB105B, DEFB106A, DEFB106B, DEFB107A, DEFB107B, DEFB108B, DEFB110, DEFB112, DEFB113, DEFB114, DEFB115, DEFB116, DEFB118, DEFB119, DEFB121, DEFB123, DEFB124, DEFB125, DEFB126, DEFB127, DEFB128, DEFB129, DEFB130A, DEFB131A, DEFB132, DEFB134, DEFB136, DEFB4B, DES, DHX58, DKK1, DLL4, DMBT1, DUOX1, DUOX2, EBI3, ECD, ECPAS, EDN1, EDN2, EDN3, EDNRA, EDNRB, EED, EGF, EGFR, EIF2AK2, ELANE, ELAVL1, ELN, ENG, EPGN, EPO, EPOR, EPPIN, ERAP1, ERAP2, EREG, ESM1, ESR1, ESR2, ESRRA, ESRRB, ESRRG, F2R, F2RL1, FABP12, FABP2, FABP3, FABP4, FABP5, FABP6, FABP7, FABP9, FAM3B, FAM3C, FAM3D, FAS, FASLG, FCER1G, FCGR2B, FCGR3A, FCGR3B, FCGRT, FCN2, FGA, FGF1, FGF10, FGF11, FGF12, FGF13, FGF14, FGF16, FGF17, FGF18, FGF19, FGF2, FGF20, FGF21, FGF22, FGF23, FGF3, FGF4, FGF5, FGF6, FGF7, FGF8, FGF9, FGFR1, FGFR2, FGFR3, FGFR4, FGFRL1, FGR, FIGNL2, FLT1, FLT3, FLT3LG, FLT4, FOS, FPR1, FPR2, FSHB, FSHR, FURIN, FYN, GAL, GALP, GALR2, GALR3, GAST, GBP2, GCG, GCGR, GDF1, GDF10, GDF11, GDF15, GDF2, GDF3, GDF5, GDF6, GDF7, GDF9, GDNF, GFAP, GH1, GH2, GHR, GHRH, GHRHR, GHRL, GHSR, GIP, GIPR, GKN1, GLP1R, GLP2R, GMFB, GMFG, GNAI1, GNLY, GNRH1, GNRH2, GNRHR, GPER1, GPHA2, GPHB5, GPI, GPR17, GPR32, GPR33, GRAP2, GRB2, GREM1, GREM2, GRK2, GRN, GRP, GSK3B, GUCA2A, GZMB, HAMP, HBEGF, HCK, HCST, HDAC1, HDGF, HDGFL3, HFE, HGF, HJV, HLA-A, HLA-B, HLA-C, HLA-DMA, HLA-DMB, HLA-DOA, HLA-DOB, HLA-DPA1, HLA-DPB1, HLA-DQA1, HLA-DQA2, HLA-DQB1, HLA-DRA, HLA-DRB1, HLA-DRB3, HLA-DRB4, HLA-DRB5, HLA-E, HLA-F, HLA-G, HMGB1, HMOX1, HNF4A, HNF4G, HRAS, HRG, HSP90AA1, HSP90AB1, HSPA1A, HSPA1B, HSPA1L, HSPA2, HSPA4, HSPA5, HSPA6, HSPA8, HTN1, HTN3, HTR1A, HTR3A, HTR3B, HTR3C, HTR3D, HTR3E, IAPP, ICAM1, ICAM2, ICOS, IDO1, IFI30, IFIH1, IFITM1, IFNA1, IFNA10, IFNA13, IFNA14, IFNA16, IFNA17, IFNA2, IFNA21, IFNA4, IFNA5, IFNA6, IFNA7, IFNA8, IFNAR1, IFNAR2, IFNB1, IFNE, IFNG, IFNGR1, IFNGR2, IFNK, IFNL1, IFNL2, IFNL3, IFNLR1, IFNW1, IGF1, IGF1R, IGF2, IGF2R, IGH, IGK, IGL, IKBKB, IKBKE, IKBKG, IL10, IL10RA, IL10RB, IL11, IL11RA, IL12A, IL12B, IL12RB1, IL12RB2, IL13, IL13RA1, IL13RA2, IL15, IL15RA, IL16, IL17A, IL17B, IL17C, IL17D, IL17F, IL17RA, IL17RB, IL17RC, IL17RD, IL17RE, IL18, IL18R1, IL18RAP, IL19, IL1A, IL1B, IL1R1, IL1R2, IL1RAP, IL1RN, IL2, IL20, IL20RA, IL20RB, IL21, IL21R, IL22, IL22RA1, IL22RA2, IL23A, IL23R, IL24, IL25, IL26, IL27, IL27RA, IL2RA, IL2RB, IL2RG, IL3, IL31, IL31RA, IL32, IL33, IL33R, IL34, IL36A, IL36B, IL36G, IL36R, IL36RN, IL37, IL38, IL3RA, IL4, IL4R, IL5, IL5RA, IL6, IL6R, IL6ST, IL7, IL7R, IL9, IL9R, ILK, INHA, INHBA, INHBB, INHBC, INHBE, INPP5D, INS, INS-IGF2, INSL3, INSL4, INSL5, INSL6, INSR, IREB2, IRF1, IRF3, IRF5, IRF7, IRF9, ISG15, ISG20, ISG20L2, ITGAL, ITGAV, ITGB2, ITK, JAG1, JAG2, JAK1, JAK2, JUN, JUND, KCNH2, KDR, KIR2DL1, KIR2DL2, KIR2DL3, KIR2DL4, KIR2DL5A, KIR2DS1, KIR2DS3, KIR2DS4, KIR2DS5, KIR3DL1, KIR3DL2, KIR3DL3, KITLG, KL, KLKB1, KLRC1, KLRC2, KLRC3, KLRC4, KLRD1, KLRK1, KNG1, KRAS, LACRT, LALBA, LANCL1, LAT, LBP, LCK, LCN1, LCN10, LCN12, LCN15, LCN2, LCN6, LCN8, LCN9, LCNL1, LCP2, LEAP2, LECT2, LEFTY1, LEFTY2, LEP, LEPR, LGMN, LGR4, LGR5, LGR6, LHB, LHCGR, LIF, LIFR, LILRB3, LIMS1, LMBR1, LMBR1L, LOC102724971, LOC105379528, LPA, LRP1, LRSAM1, LTA, LTB, LTB4R, LTB4R2, LTBP1, LTBP2, LTBP3, LTBP4, LTBR, LTF, LYN, LYZ, MALT1, MANF, MAP2K1, MAP2K2, MAP3K14, MAP3K8, MAPK1, MAPK14, MAPK3, MAPK8, MAPT, MARCO, MASP1, MASP2, MAVS, MBL2, MC1R, MC2R, MC3R, MC4R, MCHR1, MCHR2, MDK, MET, MIA, MICA, MICB, MIF, MLN, MLNR, MMP12, MMP9, MPL, MPO, MR1, MSR1, MSTN, MTNR1A, MTNR1B, MUC4, MUC5AC, MX1, MX2, MYDGF, NAMPT, NCK1, NCK2, NCOR2, NCR1, NCR2, NCR3, NDP, NDRG1, NEDD4, NENF, NEO1, NFAT5, NFATC1, NFATC2, NFATC3, NFATC4, NFKB1, NFKBIA, NFKBIB, NFKBIE, NFKBIZ, NFYA, NFYB, NFYC, NGF, NGFR, NLRX1, NMB, NMBR, NOD1, NOD2, NODAL, NOS1, NOS2, NOX1, NOX3, NOX4, NOX5, NPFF, NPPA, NPPB, NPPC, NPR1, NPR3, NPY, NR0B1, NR0B2, NR1D1, NR1D2, NR1H2, NR1H3, NR1H4, NR1I2, NR1I3, NR2C1, NR2C2, NR2E1, NR2E3, NR2F1, NR2F2, NR2F6, NR3C1, NR3C2, NR4A1, NR4A2, NR4A3, NR5A1, NR5A2, NR6A1, NRAS, NRG1, NRG2, NRG3, NRG4, NRP1, NRP2, NRTN, NTF3, NTF4, NTS, NUDT6, OAS1, OASL, OBP2A, OBP2B, OGFR, OGN, OLR1, OPRD1, OPRK1, OPRL1, OPRM1, ORM1, ORM2, OSGIN1, OSM, OSMR, OSTN, OXT, OXTR, PAEP, PAK1, PAK2, PAK3, PAK4, PAK5, PAK6, PCSK1, PCSK2, PDCD1, PDF, PDGFA, PDGFB, PDGFC, PDGFD, PDGFRA, PDGFRB, PDGFRL, PDIA2, PDIA3, PDK1, PDYN, PENK, PF4, PF4V1, PGC, PGF, PGLYRP1, PGLYRP2, PGLYRP3, PGLYRP4, PGR, PGRMC2, PI15, PI3, PIK3CA, PIK3CB, PIK3CD, PIK3CG, PIK3R1, PIK3R2, PIK3R3, PIK3R5, PLA2G2A, PLAAT4, PLAU, PLAUR, PLCG1, PLCG2, PLSCR1, PLTP, PLXNA1, PLXNA2, PLXNA3, PLXNA4, PLXNB1, PLXNB2, PLXNB3, PLXNC1, PLXND1, PMCH, PML, PMP2, PNOC, POMC, PPARA, PPARD, PPARG, PPBP, PPIA, PPP3CA, PPP3CB, PPP3CC, PPP3R1, PPP3R2, PPP4C, PPY, PRDX1, PRDX2, PRF1, PRKCA, PRKCB, PRKCG, PRKCQ, PRL, PRLH, PRLHR, PRLR, PROC, PROCR, PROK1, PROK2, PRTN3, PSMB8, PSMC1, PSMC2, PSMC3, PSMC4, PSMC5, PSMC6, PSMD1, PSMD10, PSMD11, PSMD13, PSMD14, PSMD2, PSMD3, PSMD4, PSMD5, PSMD6, PSMD7, PSMD8, PSME1, PSME2, PSME3, PSPN, PTAFR, PTGDR, PTGDR2, PTGDS, PTGER1, PTGER2, PTGER3, PTGER4, PTGFR, PTGS2, PTH, PTH1R, PTH2, PTH2R, PTHLH, PTK2, PTK2B, PTN, PTPN11, PTPN6, PTPRC, PTX3, PYY, QRFP, R3HDML, RABEP1, RABEP2, RAC1, RAC2, RAC3, RAET1E, RAET1G, RAET1L, RAF1, RARA, RARB, RARG, RASGRP1, RASGRP3, RBP1, RBP2, RBP4, RBP5, RBP7, REG1A, REG3G, RELA, RELB, RETN, RETNLB, RFX5, RFXANK, RFXAP, RHOA, RIGI, RLN1, RLN2, RLN3, RNASE2, RNASE3, RNASE7, RNASEL, ROBO1, ROBO2, ROBO3, RORA, RORB, RORC, RSAD2, RXFP1, RXFP2, RXFP3, RXRA, RXRB, RXRG, S100A1, S100A10, S100A11, S100A12, S100A13, S100A14, S100A16, S100A2, S100A3, S100A5, S100A6, S100A7, S100A7A, S100A8, S100A9, S100B, S100G, S100P, S100Z, S1PR1, S1PR2, SAA1, SAA2, SBDS, SCG2, SCGB3A1, SCT, SCTR, SDC1, SDC2, SDC3, SDC4, SECTM1, SEMA3A, SEMA3B, SEMA3C, SEMA3D, SEMA3E, SEMA3F, SEMA3G, SEMA4A, SEMA4B, SEMA4C, SEMA4D, SEMA4F, SEMA4G, SEMA5A, SEMA5B, SEMA6A, SEMA6B, SEMA6C, SEMA6D, SEMA7A, SEMG1, SEMG2, SERPINA3, SERPIND1, SFTPA1, SFTPA2, SFTPD, SH2D1A, SH2D1B, SH3BP2, SHC1, SHC2, SHC3, SHC4, SKIC2, SLC10A2, SLC11A1, SLC22A17, SLC29A3, SLC40A1, SLIT1, SLIT2, SLPI, SLURP1, SOCS1, SOCS3, SOD1, SORT1, SOS1, SOS2, SP1, SPAG11A, SPAG11B, SPINK5, SPP1, SRC, SST, SSTR1, SSTR2, SSTR5, STAB2, STAT1, STAT3, STC1, STC2, STING1, SYK, SYTL1, TAC1, TACR1, TAFA1, TAFA2, TAFA3, TAFA4, TAFA5, TANK, TAP1, TAP2, TAPBP, TAPBPL, TBK1, TCF7L2, TCHHL1, TEC, TEK, TFR2, TFRC, TG, TGFA, TGFB1, TGFB2, TGFB3, TGFBR1, TGFBR2, TGFBR3, THBS1, THPO, THRA, THRB, TIE1, TINAGL1, TK2, TKFC, TLR1, TLR2, TLR3, TLR4, TLR7, TLR8, TMPRSS6, TMSB10, TMSB15A, TMSB15B, TMSB4X, TMSB4Y, TNC, TNF, TNFAIP3, TNFRSF10A, TNFRSF10B, TNFRSF10C, TNFRSF10D, TNFRSF11A, TNFRSF11B, TNFRSF12A, TNFRSF13B, TNFRSF13C, TNFRSF14, TNFRSF17, TNFRSF18, TNFRSF19, TNFRSF1A, TNFRSF1B, TNFRSF21, TNFRSF25, TNFRSF4, TNFRSF6B, TNFRSF8, TNFRSF9, TNFSF10, TNFSF11, TNFSF12, TNFSF13, TNFSF13B, TNFSF14, TNFSF15, TNFSF18, TNFSF4, TNFSF8, TNFSF9, TOR2A, TPM2, TPT1, TRAF3, TRH, TRHR, TRIM22, TRIM27, TRIM5, TRPC4AP, TSHB, TSHR, TSLP, TUBB3, TXK, TXLNA, TYK2, TYMP, TYROBP, UBR1, UBXN1, UCN, UCN2, UCN3, ULBP1, ULBP2, ULBP3, UMODL1, UNC93B1, UTS2, UTS2B, VAV1, VAV2, VAV3, VCAM1, VDR, VEGFA, VEGFB, VEGFC, VEGFD, VGF, VIM, VIP, VIPR1, VIPR2, VTN, WFDC2, WFIKKN1, WNT5A, XCL1, XCL2, XCR1, ZAP70, ZC3HAV1, ZC3HAV1L, ZYX
Column: 12967_2020_2512_MOESM1_ESM.xls-Geneappend3-Symbol
Caption: (TCGA) and Genotype-Tissue Expression (GTEx) datasets were downloaded from the UCSC Xena browser (https://xenabrowser.net/) [2**1**]  Additional file 1: The entire set of 2498 immune-related genes

Paper: PMC7465445
